Gene lists read by software from the paper's tables and supplementary files (Rummagene). Names were converted to human gene symbols, whatever the organism studied; row order is not kept.

Genes (10): CACNA1F, CACNA1H, CACNA1A, CACNA1I, CACNA1S, CACNA1E, CACNA1B, CACNA1D, CACNA1G, CACNA1C
Column: main.nxml--Gène
Caption: adrenal cortex and APA, being one of the most expressed T-type voltage-gated calcium channels (**Table 3**)  Expression of calcium channels in control adrenal cortex (CA) and aldosterone producing adenoma (APA)aCav1.2Cav1.3Cav3.3Cav3.2Cav2.3Cav2.1Cav3.1Cav1.1Cav2.2Cav1.4

Genes (8): CACNA1G, CACNA1B, CACNA1H, CACNA1F, CACNA1S, CACNA1I, CACNA1D, CACNA1E
Column: main.nxml--Protein

Genes (7): CYP11B2, HSD3B2, GAPDH, HPRT1, CYP21A2, CACNA1H, HSD3B1
Column: mmc1.docx-1-18S
Caption: Supplementary tables

Paper: PMC5264314
